Paper: PMC5757628
Source: Rummagene, which extracts columns of genes from supplementary tables. Genes are given as human symbols even where the study used another organism, and not in the table's order.

Column: v1.xml-Table_2-Gene
Genes (15): THAP1, PRKRA, ATP1A3, GCH1, TOR1A, TH, SLC2A1, HPCA, MR1, ANO3, TAF1, CIZ1, GNAL, SGCE, PRRT2
